Paper: PMC5411763
Source: Rummagene, which extracts columns of genes from supplementary tables. Genes are given as human symbols even where the study used another organism, and not in the table's order.

Column: supp_gr.214007.116_Supplemental_Tables.xlsx-Supplemental_Table_S5-Unnamed_7
Caption: Supplemental Material
Genes (13): AGRN, ARK2N, FCGBP, IFI27, KDM4B, MRPL9, MUC3A, OR8G1, ORAI1, SAMD1, SIRPA, SYN2, ZAN

Column: supp_gr.214007.116_Supplemental_Tables.xlsx-Supplemental_Table_S5-Unnamed_11
Caption: Supplemental Material
Genes (6): FCGBP, IFI27, MUC3A, ORAI1, PRICKLE3, SHANK2
